Paper: PMC9273556
Source: Rummagene, which extracts columns of genes from supplementary tables. Genes are given as human symbols even where the study used another organism, and not in the table's order.

Column: 13258_2022_1272_MOESM1_ESM.xlsx-Sheet1-Unnamed_3
Caption: Supplementary file1 Significant up-regulated probes identified by mRNA expression profiling (≥2.0 fold change, P < 0.05) (XLSX 243 KB)
Genes (2053): A2M A4GALT AANAT ABCA13 ABCB9 ABL2 ACACA ACAT1 ACAT2 ACHE ACKR1 ACKR5 ACOT7 ACOXL ACP6 ACTL8 ACTR3C ACY1 ADAM15 ADAMTS2 ADAMTS3 ADAMTSL3 ADCY1 ADCY3 ADD2 ADGRV1 ADISSP ADORA2A ADRA2B AFAP1L1 AFF2 AGR2 AGT AHCY AHSP AIF1L AIG1 AK2 AK4 AKR1C1 ALAS1 ALAS2 ALDH18A1 ALDH1A3 ALDH1L1 ALDOB ALG1 ALG3 ALG8 ALPK2 AMDHD2 AMOTL1 AMOTL2 AMPD1 AMZ1 ANAPC11 ANAPC15 ANGPTL2 ANGPTL4 ANK1 ANKLE1 ANKRD13B ANKRD18A ANKRD18B ANKRD30A ANKRD30BL ANKRD33B ANKRD36 ANLN ANO10 ANO7 ANP32E ANTXR1 ANXA8L1 AP1S1 AP1S3 AP3B2 AP3S1 APBB2 APOBEC2 APOC1 APOE APOLD1 APP AQP1 ARC ARFGEF3 ARFRP1 ARG1 ARHGAP11A ARHGAP23 ARHGAP28 ARHGAP33 ARHGAP42 ARHGEF16 ARHGEF17 ARHGEF25 ARHGEF26 ARHGEF37 ARHGEF39 ARL2 ARL4A ARMC5 ARMC9 ARMCX5-GPRASP2 ARMH4 ARPC5L ARPP19 ARSB ART4 ASB9 ASNS ASPHD1 ASPM ASS1 ASTN2 ATAD2 ATAD3A ATAD3C ATAD5 ATF3 ATF4 ATF5 ATOX1 ATP13A3 ATP2C1 ATP2C2 ATP5IF1 ATP5MC1 ATP5MC3 ATP5MF ATP5PF ATP9A ATRAID ATXN3L AUNIP AURKA AURKB AZGP1 AZU1 B3GALT9 B4GALNT1 B4GALT2 B9D1 BAGE BAMBI BARD1 BARX2 BAX BBS5 BCAR1 BCHE BCL2L11 BCL2L12 BCL2L15 BDKRB1 BDKRB2 BDNF BEND3 BEND6 BEX1 BHLHE41 BIK BIRC5 BLM BMP2 BMP8A BOLA2 BOLA3 BPI BRCA1 BRCA2 BRSK1 BSCL2 BTBD3 BTNL3 BUB1 BUB1B BUD23 BYSL BZW2 C11orf71 C11orf91 C11orf96 C16orf95 C17orf58 C19orf67 C19orf81 C1QC C1orf167 C1orf226 C1orf53 C1orf74 C21orf58 C2CD4C C3orf52 C3orf80 C4B C4BPB C4orf46 C6orf52 C8orf88 C9orf43 CA1 CA3 CABLES1 CACNA1C CACNA1G CACNA1S CACNA2D1 CADM1 CADPS2 CALU CAMK1G CAMK2N2 CAMTA1 CANX CAST CATSPERH CATSPERZ CAV1 CAVIN1 CBX5 CCDC110 CCDC134 CCDC150 CCDC163 CCDC167 CCDC169 CCDC187 CCDC34 CCDC39 CCDC74A CCDC74B CCDC80 CCDC85B CCL14 CCL18 CCL25 CCL26 CCL3L3 CCL7 CCN1 CCN2 CCN6 CCNA2 CCNB1 CCNB2 CCND1 CCNE1 CCNE2 CCNF CCNO CCR10 CCT2 CD163L1 CD177 CD276 CD38 CD59 CD5L CD63 CD70 CDC20 CDC25A CDC25C CDC42BPA CDC45 CDCA2 CDCA3 CDCA5 CDCA7 CDCA7L CDCA8 CDH1 CDH11 CDH15 CDH18 CDK1 CDK18 CDK4 CDKN2A CDKN2B CDKN3 CDS1 CDT1 CDV3 CEACAM6 CEACAM7 CEACAM8 CELA2A CENPA CENPE CENPF CENPH CENPI CENPL CENPM CENPN CENPO CENPP CENPS CENPW CEP152 CEP55 CERCAM CERS1 CFAP47 CFAP68 CFAP96 CFHR4 CFI CGREF1 CH25H CHAC1 CHAF1A CHAF1B CHCHD7 CHEK1 CHEK2 CHID1 CHIT1 CHKA CHMP4C CHPF CHRDL1 CHRM2 CHRM3 CHSY3 CIBAR1 CIBAR2 CILP2 CIMAP1C CIT CITED2 CKAP2 CKAP2L CKAP4 CKAP5 CKM CKMT1A CKS1B CKS2 CLCC1 CLDN10 CLDN12 CLDN14 CLDN25 CLDND2 CLEC11A CLGN CLIC2 CLIC4 CLN6 CLPB CLPTM1L CLTCL1 CLUH CMSS1 CNDP1 CNIH3 CNOT12 CNPY2 CNRIP1 CNTN1 COA1 COA7 COL15A1 COL16A1 COL17A1 COL1A2 COL20A1 COL23A1 COL27A1 COMMD3 COMMD4 COMTD1 COPE COPRS COQ5 COX17 COX5A COX7A1 COX7A2L COX7B2 COX8A COXFA4 COXFA4L2 COXFA4L3 CPAP CPE CPNE3 CPNE9 CPS1 CPXM1 CPXM2 CREB3L2 CREB5 CREG1 CRELD2 CRHBP CRISP2 CRLS1 CRYGD CRYZL2P-SEC16B CSF3 CSNK1E CSRP2 CST6 CSTF3 CT45A5 CTH CTHRC1 CTNNA2 CTNNAL1 CTPS1 CTSD CTSE CTSG CXADR CXCL12 CXCL14 CXCL2 CXCL3 CXXC4 CYB5R2 CYC1 CYCS CYP19A1 CYP27B1 CYP4F2 CYSRT1 CYSTM1 CYYR1 DAND5 DAPL1 DAW1 DCBLD2 DCLRE1A DCTPP1 DCX DDA1 DDIT4L DDOST DDT DDX11 DEFA4 DEFA6 DEFB1 DENND1B DENND2B DENND2C DENND5B DEPDC1 DEPDC1B DEPP1 DEPTOR DERL3 DHCR24 DHCR7 DHFR DHRS11 DIAPH3 DKC1 DKK1 DLC1 DLGAP5 DLX2 DMBT1 DMBX1 DMD DMRT2 DNAAF3 DNAH10 DNAH11 DNAH14 DNAH5 DNAJB11 DNAJB4 DNAJC1 DNAJC12 DNAJC6 DNAJC9 DNMT3B DNPH1 DNTT DOC2B DOCK6 DONSON DOT1L DPCD DPEP1 DPF3 DPM2 DPM3 DPP10 DPP3 DPPA4 DRGX DSCC1 DSE DSG2 DSN1 DST DTL DTYMK DUSP26 DUSP4 DUT DYNC1I1 DYNC2I2 DYNLT5 DYRK3 DZIP1L E2F1 E2F2 E2F7 E2F8 EAF2 EBF3 EBNA1BP2 EBPL ECI1 ECSCR EDA2R EDN1 EEF1AKMT4 EEF1E1 EFCAB11 EFCC1 EFEMP1 EFNA3 EFNB2 EFNB3 EGFL7 EGR4 EHD4 EIF3B EIF4A1 EIF4A3 EIF4EBP1 ELANE ELOC EMC9 EMCN EME1 EMID1 EMILIN1 EML1 EMP2 ENO1 ENPP4 ENTPD7 ENTPD8 ENTREP1 ENY2 EPB41L1 EPB41L4B EPB42 EPCAM EPCIP EPDR1 EPHA10 EPO EPOP EPX ERC2 ERFE ERG ERG28 ERI2 ERLEC1 ERLIN1 ERLIN2 ERLN ERP29 ERVMER34-1 ESCO2 ESPL1 ETHE1 ETV1 ETV4 ETV5 EXO1 EXOC3L4 EXOSC4 EYA2 EZH2 F3 FABP4 FABP5 FABP6 FADS2 FAH FAHD2A FAM110D FAM149A FAM171B FAM178B FAM47E FAM89A FANCA FANCC FANCD2 FANCG FANCI FANCL FARP1 FARSB FAT1 FBLN1 FBXL2 FBXO16 FBXO22 FBXO27 FBXO43 FBXO5 FBXW2 FBXW9 FCRL5 FDPS FDX2 FECH FEN1 FERMT1 FGD5 FGF1 FGF13 FGFR3 FH FHIP1A FHL2 FHOD3 FIGN FIGNL1 FIRRM FJX1 FKBP11 FKBP14 FKBP6 FKBP7 FKBP9 FKTN FMC1 FMN1 FMO2 FMO3 FMOD FMR1NB FNDC3B FOLH1 FOSL1 FOXC1 FOXK2 FOXM1 FOXN4 FOXO6 FOXP2 FOXQ1 FOXRED2 FPGS FRAS1 FRG1 FRK FRMD4A FRMD5 FRMD6 FRZB FSD1L FST FSTL3 FSTL5 FTCDNL1 FUS FUT1 FUT3 FUT6 FXN FZD4 FZD5 FZD6 FZD7 FZD8 FZD9 G6PC3 GABBR1 GABPB1 GAD1 GADD45A GALE GALNT14 GALNT15 GALNT18 GAMT GANAB GAPDH GAR1 GAREM1 GARIN4 GARIN5A GARS1 GAS2L3 GAS6 GBE1 GCAT GCFC2 GCSH GDF15 GEM GEN1 GFI1 GFPT1 GGCT GGH GGT1 GGTLC1 GGTLC2 GGTLC3 GHR GINS1 GINS2 GINS3 GINS4 GJA1 GJB2 GJC1 GLA GLDN GLIS2 GLRB GLRX2 GLRX5 GLT8D2 GMNN GNAI1 GNAS GNG4 GNG7 GOLGA6L7 GOLGA6L9 GOT1 GPAA1 GPAT4 GPC6 GPLD1 GPNMB GPR160 GPR179 GPR4 GPR84 GPRC5D GPRIN1 GPSM2 GPX8 GRIK3 GRIK4 GRINA GRK5 GSTZ1 GTF2IRD1 GXYLT2 GYG1 GYPA GYPB GYPC GYS1 H1-10 H1-2 H1-4 H2AC11 H2AC12 H2AC13 H2AC14 H2AC15 H2AC16 H2AC17 H2AC20 H2AC4 H2AC8 H2AX H2AZ1 H2AZ2 H2BC10 H2BC12 H2BC13 H2BC14 H2BC26 H2BC3 H2BC5 H2BC6 H2BC7 H2BC8 H2BC9 H3-7 H3C10 H3C15 H3C2 H3C4 H3C7 H3C8 H4C1 H4C12 H4C13 H4C2 H4C3 H4C4 HACD3 HADH HAUS1 HAUS2 HBE1 HBM HBZ HCCS HDGF HECTD2 HELLS HEPACAM2 HERPUD1 HES5 HEXA HEY2 HEYL HHIP HILPDA HINT2 HIRIP3 HJURP HM13 HMBS HMCN2 HMGA1 HMGB2 HMGB3 HMGN2 HMGN5 HMMR HNRNPAB HOGA1 HOXA10 HOXA6 HOXB5 HOXB9 HPDL HROB HS3ST5 HSD17B12 HSP90B1 HSPA4L HSPB1 HSPBP1 HSPD1 HSPE1 HSPG2 HTR1F HTR2C HTRA3 HTRA4 HYAL3 HYKK HYOU1 HYPK IARS1 ICA1 ICAM5 IDH2 IFI27L1 IFIT1B IFITM10 IFT122 IFT20 IFTAP IGF1 IGF2 IGF2BP2 IGFBP2 IGFBP5 IGSF11 IL11 IL13 IL17D IL17RC IL1A IL22RA1 IL40 IL6 ILF2 IMPDH2 INAVA INCENP INHBA INPP5F INSC INSR INTU IPO5 IRAK1 IRAK2 IRF4 IRGQ IRX1 IRX5 ISOC2 ITGA7 ITGA8 ITGAD ITGB2 ITGB3BP ITM2C ITPKA IVNS1ABP IZUMO4 JSRP1 KANK2 KATNAL2 KAZALD1 KBTBD6 KCNG3 KCNH5 KCNJ11 KCNJ12 KCNJ18 KCNK5 KCNMA1 KCNMB2 KCNN2 KCNN3 KCNS3 KCP KCTD3 KDELR1 KDELR3 KDM4D KEL KHDC1 KHDRBS3 KHSRP KIAA1217 KIAA1549 KIF11 KIF14 KIF15 KIF1B KIF20A KIF20B KIF22 KIF23 KIF26A KIF2C KIF4A KIF6 KIFC1 KIT KLF1 KLF5 KLHDC8A KLHDC9 KNL1 KNSTRN KNTC1 KPNA2 KRT14 KRT17 KRTAP10-6 KRTAP9-9 KRTCAP2 LAGE3 LAMA3 LAMA4 LAMB1 LAPTM4B LARP1B LARP6 LCA5 LCE5A LCN2 LCT LDHA LDLRAD2 LEFTY2 LEPROT LGMN LGR4 LHX8 LIG1 LIMCH1 LIN28B LIN9 LMAN1 LMBR1 LMNA LMTK2 LNPK LOC101927375 LOC102724594 LOC107987004 LOC114841035 LOC730098 LONP1 LOXL4 LRCOL1 LRFN4 LRIG3 LRP11 LRP3 LRP4 LRP5 LRR1 LRRC1 LRRC14B LRRC20 LRRC34 LRRC42 LRRC49 LRRC4B LRRC59 LSAMP LSM4 LSM5 LSM7 LVRN LY6K LYNX1-SLURP2 LYSMD1 M1AP MACC1 MACIR MACO1 MACROD1 MAD2L1 MAD2L2 MAFG MAGEA1 MAGEA12 MAGEA2B MAGEA3 MAGEB1 MAGEB18 MAGEC1 MAGEC2 MAGEC3 MAL2 MANEA MANF MANSC4 MAP3K13 MAP3K21 MAPK11 MAPK12 MAPK6 MARVELD2 MAST2 MAST4 MC4R MCAT MCFD2 MCM10 MCM2 MCM3 MCM4 MCM5 MCM6 MCM7 MCM8 MCRIP2 MCUR1 MDFI MDFIC MDK MECR MED22 MEDAG MEIS2 MELK MELTF MESP1 MEST MET METAP2 METTL1 MEX3A MFAP2 MFAP4 MFSD12 MFSD2A MGAT5B MICALL2 MICU1 MIF MIMS2 MINDY4 MINPP1 MIS18A MIXL1 MKI67 MKX MLF1 MLNR MLST8 MMP15 MMP8 MMS22L MND1 MNS1 MNX1 MOCS1 MORN2 MOSPD1 MOSPD3 MPC2 MPDU1 MPG MPO MPST MRLN MRPL12 MRPL15 MRPL21 MRPL22 MRPL23 MRPL37 MRPL4 MRPL45 MRPL51 MRPS15 MRPS17 MRPS24 MSANTD1 MSH5 MSH6 MSRB3 MSX1 MT1G MT1H MTBP MTCL1 MTDH MTFR2 MTHFD1 MTHFD1L MTHFD2 MTX2 MUCL1 MVK MXD3 MYB MYBL2 MYBPC2 MYBPHL MYDGF MYF6 MYH10 MYH11 MYL6B MYO19 MYO1B MYO1D MYO5B MYO5C MYRIP MYT1 MZB1 MZT1 MZT2B NAALADL2 NABP2 NANOG NANOS1 NASP NAV1 NAV2 NAV3 NAXE NBEA NCAPD2 NCAPG NCAPG2 NCAPH NDC80 NDFIP2 NDNF NDST2 NDUFA11 NDUFA13 NDUFA7 NDUFAB1 NDUFAF6 NDUFB11 NDUFB9 NDUFS5 NDUFS6 NDUFS8 NECAB3 NEIL3 NEK2 NENF NET1 NEU4 NFIB NFKBIB NHP2 NID2 NIT2 NKAIN2 NLGN4X NLRP4 NLRP5 NMB NMD3 NME1 NME2 NME4 NMU NNMT NOC2L NOCT NOP16 NOS1AP NOSTRIN NPAS1 NPAS3 NPR3 NPW NPY2R NR2F1 NR2F2 NR2F6 NRAS NREP NRG3 NRG4 NRIP3 NRP2 NRXN1 NSD2 NT5DC2 NT5DC3 NTMT1 NTNG1 NTRK2 NTRK3 NUCB2 NUDT15 NUDT21 NUDT4 NUDT8 NUF2 NUP155 NUP62CL NUPR1 NUPR2 NUSAP1 NXN NXT2 OAZ3 OBSL1 OCSTAMP ODC1 OGDHL OGFOD3 OIP5 OLAH OLFM4 OLR1 OR2B2 OR7E24 OR8U3 ORAI2 ORC1 ORC6 OSBPL9 OSTC OTUD6A OVOL1 OVOL2 P3H3 P4HA2 P4HB PA2G4 PACSIN3 PAGE1 PAGE2 PAGE5 PAICS PAIP2B PAK1IP1 PAQR4 PAQR9 PARP2 PARPBP PBK PCBD1 PCBD2 PCCB PCDHB9 PCDHGA3 PCDHGA8 PCLAF PCMT1 PCNA PCOLCE2 PCSK9 PDCD5 PDE4D PDGFRL PDHA1 PDHA2 PDIA2 PDIA4 PDIA5 PDIA6 PDLIM3 PDXK PDXP PDZRN4 PEBP1 PEX10 PEX5L PFDN2 PFDN6 PFKFB2 PFKM PFN4 PGAP4 PGF PGM3 PGRMC2 PHACTR1 PHB1 PHF19 PHGDH PHKA1 PHLDA2 PHPT1 PHTF1 PI4K2B PIAS2 PIERCE1 PIF1 PIGQ PIH1D2 PIMREG PIP5KL1 PIR PITX1 PKHD1L1 PKM PKMYT1 PKN3 PLA1A PLAGL2 PLAT PLAU PLCD3 PLCXD1 PLEK2 PLEKHG2 PLEKHH3 PLEKHM2 PLIN2 PLK1 PLK2 PLK4 PLOD1 PLOD2 PLP2 PLPP3 PLPPR3 PLS1 PLS3 PLSCR4 PLTP PLXNB1 PM20D2 PMEPA1 PMVK PNO1 POC1A PODXL PODXL2 POGLUT2 POLA1 POLA2 POLD1 POLD2 POLE POLE2 POLQ POLR1A POLR2D POLR2I POLR2L POP7 POTEB3 POTED POTEI POTEM POU2AF3 PPA1 PPARG PPARGC1A PPAT PPEF1 PPIB PPIC PPIL1 PPM1H PPP1R14B PPP1R27 PPP1R37 PPP1R9A PPT2 PRADC1 PRAME PRC1 PRDM11 PRDM13 PRDM5 PRDX2 PRDX4 PRDX5 PRELID3A PRG2 PRG3 PRICKLE2 PRIM1 PRKCSH PRMT1 PRPS2 PRR11 PRRT4 PRRX1 PRTN3 PRUNE2 PSAT1 PSMA2 PSMB2 PSMB5 PSMB7 PSMC2 PSMC3 PSMC3IP PSMD14 PSMD3 PSMG1 PTGES PTGR1 PTH2R PTHLH PTN PTP4A1 PTPRF PTPRK PTPRU PTTG1 PTTG2 PTX3 PXMP2 PYCR1 QPCTL QPRT QSOX1 QTRT1 RAB13 RAB17 RAB19 RAB3B RAB3IL1 RAB3IP RAB42 RAC3 RACGAP1 RAD18 RAD51 RAD51AP1 RAD54L RADIL RAG1 RAN RANBP1 RANBP2 RAPGEF3 RAPGEF4 RAPGEF5 RAPH1 RARRES1 RARRES2 RASD1 RASGEF1B RASGRP3 RASSF8 RAVER2 RBBP8 RBFOX2 RBKS RBP1 RBP4 RCC2 RCCD1 RCL1 RCN1 RDM1 RECQL4 REPIN1 RETN REXO2 REXO5 RFC3 RFC4 RFC5 RFESD RFWD3 RFX8 RGS16 RGS20 RHAG RHBDF1 RHCE RHOD RHOV RHOXF1 RHPN2 RIBC2 RIC1 RIMKLA RIPOR3 RMDN1 RMI2 RNASEH2A RND3 RNF148 RNF152 RNF180 RNF182 RNF183 RNF207 RNF223 RNF224 RNF32 ROBO4 ROM1 ROMO1 RPA3 RPA4 RPF2 RPIA RPL26L1 RPL39L RPN2 RPS27L RRAD RRAGD RRBP1 RRM1 RRM2 RRP1 RSPH1 RUMY2 RUMY4 RUNX1T1 RUVBL2 S100A13 SACK1D SACK1F SACS SAMD13 SAP30 SAPCD1 SAPCD2 SAR1A SAR1B SCAND3 SCARA3 SCD SCMH1 SCML2 SCN5A SCN8A SCNN1B SCX SDC1 SDF2L1 SDF4 SDHC SEC11C SEC14L3 SEC14L4 SEC24A SEC61A1 SEC61B SEC61G SEH1L SELENBP1 SELENOP SELENOS SEMA3F SEMA6B SENP2 SEPHS1 SEPTIN3 SERF1B SERPINA5 SERPINB10 SERPINB2 SEZ6L2 SF3B6 SFMBT2 SFRP1 SFXN4 SGIP1 SGO1 SGSM3 SGTA SH2D4A SH3GLB2 SHANK3 SHB SHCBP1 SHISA2 SHISA3 SHMT1 SHMT2 SHROOM3 SIL1 SIVA1 SIX1 SIX5 SKA1 SKA2 SKA3 SLC10A7 SLC12A2 SLC12A5 SLC13A3 SLC16A1 SLC16A10 SLC16A9 SLC1A3 SLC1A4 SLC1A5 SLC22A11 SLC23A1 SLC25A10 SLC25A36 SLC25A39 SLC25A51 SLC26A6 SLC27A2 SLC29A4 SLC2A1 SLC2A10 SLC2A5 SLC33A2 SLC35A2 SLC35B1 SLC35B2 SLC35F2 SLC35F5 SLC37A4 SLC38A10 SLC38A5 SLC39A14 SLC39A3 SLC39A4 SLC39A7 SLC39A8 SLC3A2 SLC41A2 SLC43A1 SLC44A1 SLC47A1 SLC4A1 SLC51A SLC52A2 SLC5A10 SLC66A2 SLC6A19 SLC6A8 SLC6A9 SLC75A1 SLC7A11 SLC7A2 SLCO2B1 SLCO4A1 SLIRP SLITRK5 SLX9 SMAD1 SMC2 SMC4 SMCO2 SMIM1 SMIM10 SMIM24 SMIM41 SMO SMOC1 SMOC2 SMPDL3B SMTN SND1 SNRNP25 SNRPB SNRPC SNRPD1 SNRPE SNRPF SNX8 SOBP SOHLH2 SORCS2 SOX17 SOX6 SP2 SPA17 SPACA3 SPACA6 SPACA9 SPAG4 SPAG5 SPANXB1 SPARCL1 SPATA17 SPATA45 SPATC1 SPATS2 SPC24 SPC25 SPCS1 SPCS3 SPDL1 SPIN4 SPINK13 SPINK2 SPINK5 SPINT2 SPNS2 SPPL2B SPRED2 SPRY1 SPRY2 SPTA1 SPTB SPTBN1 SPTBN4 SPTLC1 SQLE SREBF2 SRGAP1 SRM SRPRB SRRM3 SRSF12 SSR3 SSR4 SSUH2 SSX4B ST6GAL2 ST6GALNAC4 ST7 STAR STARD5 STEAP1 STEAP3 STIL STIP1 STK16 STK33 STMN1 STOM STOML2 STOX2 STT3A STX1A STXBP5L SUCNR1 SUCO SULF1 SULT1C2 SURF4 SUV39H1 SUV39H2 SVEP1 SVIP SVOP SYCE2 SYT1 TAC3 TACSTD2 TAF13 TAF4B TAF5L TAFA5 TANC1 TARM1 TARS1 TAS1R3 TBC1D7 TCEAL4 TCEAL6 TCEAL9 TDO2 TDRD5 TEAD1 TEAD4 TECR TEDC2 TENM2 TERT TESC TEX14 TEX19 TEX2 TF TFB2M TFDP1 TFF3 TFPI TFRC TGFB1I1 TGIF2LY TGM2 TH THBS1 THBS4 THOP1 THY1 TICRR TIMCC TIMD4 TIMELESS TIMM44 TIMM50 TIMM8A TIMM8B TIMP3 TIMP4 TIPIN TIPRL TJP1 TK1 TKFC TLCD1 TLCD3A TLCD4 TLCD5 TM4SF1 TM7SF3 TMC5 TMCC2 TMED3 TMED9 TMEM106C TMEM120B TMEM132A TMEM141 TMEM147 TMEM14A TMEM14C TMEM178B TMEM198 TMEM201 TMEM205 TMEM208 TMEM217 TMEM237 TMEM238 TMEM255B TMEM258 TMEM266 TMEM38A TMEM38B TMEM52 TMEM52B TMEM54 TMEM89 TMEM9 TMEM97 TMEM98 TMOD1 TMPO TMPRSS15 TMPRSS9 TNC TNFRSF17 TNPO3 TNRC18 TOM1L1 TOMM34 TOMM40 TOMM40L TONSL TOP1MT TOP2A TOR3A TOX2 TP53I3 TPD52L1 TPGS2 TPSD1 TPTE TPTE2 TPX2 TRA2B TRAIP TRH TRIB3 TRIM10 TRIM15 TRIP10 TRIP13 TRIP6 TRMT6 TRO TROAP TRPM8 TSFM TSHR TSKU TSPAN12 TSPAN19 TSPAN3 TSPAN7 TSPO2 TTBK1 TTC23 TTC39A TTC8 TTF2 TTK TUBA1B TUBA1C TUBA3D TUBB TUBB2A TUBB2B TUBB3 TUBB4B TUBB8 TUBG1 TUBG2 TUSC3 TWIST2 TXN TXNDC11 TXNDC5 TYMS UAP1 UBA5 UBAP2 UBE2C UBE2M UBE2QL1 UBE2S UBE2T UBE3D UCHL1 UCHL3 UCK2 UCN2 UGCG UGGT2 UGT3A2 UHRF1 ULBP2 UNC13B UNC13C UNG UQCC2 UQCC3 UQCRH UQCRQ UROD USP2 VARS1 VAT1 VCAM1 VCX2 VEGFA VEPH1 VKORC1 VMA21 VPREB1 VSIG10L VSX1 VWA1 VWCE VWDE WASF1 WDHD1 WDR12 WDR31 WDR4 WDR41 WDR62 WDR64 WDR74 WDR90 WEE1 WFDC1 WFS1 WIPF3 WIPI1 WNK4 WNT10A WNT5A WRN WTAP XAGE1B XBP1 XCR1 XK XKR6 XRCC3 XYLB YARS1 YEATS4 YIF1A YIPF2 YTHDF1 YWHAE ZC3H12C ZDHHC12 ZDHHC15 ZDHHC24 ZDHHC3 ZDHHC9 ZFHX4 ZG16B ZGRF1 ZNF215 ZNF296 ZNF35 ZNF385C ZNF428 ZNF451 ZNF492 ZNF496 ZNF556 ZNF593 ZNF608 ZNF695 ZNF711 ZNF730 ZNF774 ZNF787 ZNF850 ZNF90 ZNRF3 ZSCAN2 ZWILCH ZWINT ZYG11A

Column: 13258_2022_1272_MOESM2_ESM.xlsx-Sheet1-Unnamed_3
Caption: Supplementary file2 Significant down-regulated probes identified by mRNA expression profiling (≥2.0 fold change, P < 0.05) (XLSX 225 KB)
Genes (1814): AAK1 ABAT ABCA2 ABCB1 ABCB4 ABCC3 ABHD2 ABHD6 ABI3 ABLIM1 ABLIM2 ABLIM3 ABR ABTB1 ABTB3 ACADSB ACOT4 ACOX1 ACP5 ACRBP ACSBG1 ACSL4 ACSL5 ACSL6 ACTRT2 ACVR1 ACVR1C ADA2 ADAM19 ADAM8 ADAMTS10 ADAMTSL4 ADAP1 ADAP2 ADARB1 ADCY7 ADCY9 ADGRE2 ADGRE3 ADGRE5 ADGRG1 ADGRG5 ADHFE1 ADORA3 ADRB2 ADTRP AEBP1 AFAP1 AFF3 AGBL2 AGER AGO1 AGO4 AGPAT4 AHNAK AIF1 AK5 AK9 AKAP12 AKAP13 AKAP7 AKNA AKT3 ALDH1A1 ALG13 ALOX12 AMBN AMDHD1 AMIGO1 AMIGO2 AMN1 AMOT AMPD2 AMY1B AMY1C ANK3 ANKAR ANKH ANKRD44 ANKRD55 ANO9 ANTXR2 ANXA2R AOAH AP1M2 APBA2 APBB1 APBB1IP APOBEC3G APOBR APOL1 APOL2 APOL3 APOL4 APOL6 AQP10 AQP9 ARAP1 ARAP3 ARFIP1 ARHGAP15 ARHGAP25 ARHGAP26 ARHGAP27 ARHGAP6 ARHGAP9 ARHGEF10L ARHGEF18 ARHGEF3 ARHGEF4 ARHGEF6 ARL15 ARL4C ARL4D ARMCX2 ARMCX4 ARRB1 ARRB2 ARRDC2 ARRDC5 ASB1 ASCL2 ASGR1 ASGR2 ASXL2 ATF7IP2 ATG7 ATG9B ATM ATP10A ATP2B1 ATP2B4 ATP6V0E2 ATP7A ATRIP ATXN7 ATXN7L1 AXIN2 AZIN2 B3GALT4 B3GAT1 BACH1 BACH2 BAIAP2 BANK1 BANP BAZ2B BBS2 BCAS4 BCL11B BCL2 BCL9L BEND2 BEST1 BICDL1 BICRAL BIN1 BIN2 BLK BLOC1S4 BMAL1 BMP2K BOD1L1 BOK BPTF BRWD3 BTBD9 BTN1A1 BTN2A2 BTN3A1 BTN3A2 BTNL8 C10orf105 C10orf143 C11orf21 C12orf42 C14orf132 C16orf54 C17orf67 C1RL C3orf18 C5AR2 C5orf63 CA13 CA5A CA5B CA6 CAB39 CACNA1A CACNA1H CACNA1I CACNA2D2 CACNA2D3 CACNA2D4 CACNB4 CACNG7 CALCOCO1 CALHM2 CALHM6 CAMK1 CAMK1D CAMK2D CAMK2G CAMK2N1 CAMK4 CAMTA1 CAPN5 CARD11 CARD16 CARD8 CARD9 CARF CARNS1 CASK CASP1 CASP4 CASP5 CASP8 CASS4 CASTOR1 CATSPER1 CAVIN2 CBFA2T3 CBL CBLB CBR3 CBX7 CCDC102B CCDC146 CCDC158 CCDC170 CCDC191 CCDC30 CCDC69 CCDC88B CCDC92 CCDC9B CCL28 CCL5 CCM2 CCN3 CCNG2 CCNJL CCNY CCR1 CCR3 CCR4 CCR5 CCR6 CCR7 CCR9 CCSER2 CD101 CD14 CD160 CD163 CD19 CD1A CD2 CD200R1 CD22 CD226 CD244 CD247 CD248 CD27 CD28 CD300A CD300LB CD300LF CD302 CD33 CD36 CD3D CD3E CD3G CD4 CD40LG CD5 CD52 CD6 CD68 CD7 CD72 CD79B CD84 CD8A CD8B CD8B2 CD93 CD96 CD99 CDC14A CDC42EP1 CDC42SE1 CDC42SE2 CDC50B CDH23 CDHR3 CDIP1 CDK19 CDK20 CDKL1 CELA1 CELSR1 CEMIP2 CEP68 CERS4 CFAP161 CFAP97D2 CFD CFH CFHR3 CHFR CHI3L2 CHKB CHMP7 CHN2 CHST13 CHURC1 CIITA CIMAP1B CISH CLDN5 CLEC10A CLEC12B CLEC17A CLEC18B CLEC1A CLEC1B CLEC2B CLEC2D CLEC4A CLEC7A CLEC9A CLIC3 CLIP2 CLIP4 CLMN CLRN1 CMKLR1 CMTM2 CMTM3 CNPY4 CNR2 CNTNAP2 CNTNAP3 COL13A1 COL18A1 COL19A1 COL6A2 COL8A2 COLGALT2 COLQ CORO1B COTL1 COX19 CPAMD8 CPPED1 CPQ CPVL CR1 CR2 CREB5 CREBBP CREBL2 CREBRF CRIP1 CRIP2 CRIP3 CROCC2 CROT CRTAM CRTC1 CRTC3 CRYBG1 CRYGN CRYGS CRYZ CSF1R CSF2RA CSF3R CSN2 CST3 CST5 CTBP2 CTBS CTC1 CTDSP2 CTLA4 CTNND1 CTRL CTSB CTSC CTSS CTSW CUEDC1 CUL3 CUZD1 CX3CR1 CXCL5 CXCR1 CXCR2 CXCR3 CXCR5 CXCR6 CXorf65 CYB561D1 CYB561D2 CYB5B CYBRD1 CYP27A1 CYP2B6 CYP2D6 CYP2U1 CYP4V2 CYRIA CYSLTR1 CYSLTR2 CYTH4 DAB2 DAPK1 DBT DCANP1 DCHS1 DDTL DDX17 DDX60 DDX60L DEF6 DENND10 DENND11 DENND1C DENND5A DGAT2 DGKA DGKQ DGLUCY DHRS12 DHRS3 DHX58 DICER1 DIP2B DIS3L2 DISC1 DISP1 DKK3 DLEC1 DLG3 DLL1 DMRTC1 DMXL2 DNAAF9 DNAI2 DNAJB6 DNM3 DOCK10 DOCK11 DOCK5 DOCK8 DOCK9 DOK2 DOK5 DOK7 DORIP1 DPEP2 DPP4 DPYD DRC11 DRC2 DSC1 DSC2 DTHD1 DTX3L DUSP18 DUSP6 DYRK2 EBF1 ECHDC2 ECRG4 EDAR EEIG1 EEPD1 EFHC2 EFHD2 EGF ELF4 ELL3 EMILIN2 ENGASE ENHO ENKUR ENPP5 EOMES EPB41 EPB41L3 EPHA4 EPHB1 EPHB2 EPHB6 EPHX2 EPHX4 ERBB2 ERCC6L2 ERI1 ERP27 ESYT1 ETFBKMT ETNK2 ETS1 ETV7 EVA1C EVI2A EVL EXOC6B EZH1 EZHIP F13A1 F2R F2RL1 F5 FAM110A FAM110C FAM117B FAM169A FAM241B FAM53B FAM78A FAM81B FANK1 FASLG FBLN2 FBLN7 FBXL13 FBXL16 FBXL17 FBXL5 FBXO2 FBXO25 FBXO44 FCER1A FCGBP FCGR2A FCGR2B FCGR2C FCGR3A FCGRT FCHO1 FCHO2 FCMR FCRL1 FCRL2 FCRL3 FCRL6 FCRLA FEZ2 FFAR2 FGD2 FGD3 FGD6 FGFBP2 FGL2 FGR FHIP2B FIGNL2 FLI1 FLT3LG FLVCR2 FMO4 FMO5 FMR1 FNBP1 FNDC11 FOXO1 FOXO4 FPGT-TNNI3K FPR1 FPR2 FRY FXYD5 FYB1 FYCO1 FYN GAA GAB3 GABBR1 GALM GALNT11 GAPT GAREM2 GARRE1 GAS2L1 GASK1B GATA2 GATA3 GATAD2B GBGT1 GBP1 GBP2 GBP3 GBP4 GBP5 GDPD5 GFRA2 GIMAP1 GIMAP2 GIMAP4 GIMAP5 GIMAP6 GIMAP7 GIMAP8 GIT2 GK GLI1 GLIPR1 GLIPR1L2 GLIPR2 GLT1D1 GMIP GNAQ GNAZ GNB5 GNG10 GNG11 GNGT2 GNLY GOLGA7B GP1BB GP6 GP9 GPA33 GPAT2 GPBAR1 GPR155 GPR162 GPR171 GPR174 GPR18 GPR20 GPR65 GPR68 GPRASP1 GRAMD1C GRAP GRAP2 GRIP2 GRK3 GRK5 GSAP GSDMB GTF2IRD2B GUCY1A1 GUCY1B1 GZMA GZMB GZMH GZMK H2AC6 HACD4 HAL HAPLN3 HAPSTR1 HAVCR2 HCAR3 HCK HDAC7 HDC HEATR5A HEATR9 HECW2 HEG1 HELB HELZ2 HEMK1 HEMK2 HERC4 HEXD HGD HIVEP2 HIVEP3 HKDC1 HLA-A HLA-DMA HLA-DMB HLA-DOA HLA-DPA1 HLA-DPB1 HLA-DQA1 HLA-DQB1 HLA-DRA HLA-DRB1 HLA-DRB4 HLF HNMT HOPX HORMAD1 HOXB2 HPCAL4 HPGD HPS1 HPSE HSD17B11 HSD17B3 HSF5 HSPA1L HSPA6 HTR7 HVCN1 ICOS IDO1 IDO2 IDS IFFO1 IFIT1 IFIT2 IFIT3 IFIT5 IFITM1 IFITM2 IFITM3 IFNL1 IGF2R IGIP IGSF22 IGSF23 IGSF6 IGSF9B IKBKB IKZF2 IL10RA IL12RB1 IL12RB2 IL13RA1 IL15 IL16 IL17RA IL18BP IL1RAP IL23R IL27RA IL2RB IL2RG IL32 IL4 IL4R IL7 IL7R INPP4B INPP5D IPCEF1 IPMK IQCN IQGAP1 IQSEC2 IRAG1 IRAG2 IRF8 IRF9 ISM1 ITGA10 ITGA5 ITGA6 ITGAL ITGAX ITGB2 ITGB3 ITIH1 ITK ITLN1 ITM2B ITPK1 ITPKB ITPR2 ITPRIPL2 JAK1 JAK3 JAKMIP1 JAKMIP2 JAML JHY JMJD1C KALRN KANK3 KAT14 KCNA3 KCNA6 KCNE3 KCNH8 KCNJ2 KCNK6 KCTD12 KCTD19 KDM4C KDM5A KIAA0319 KIAA0513 KIAA1328 KIAA1671 KIDINS220 KIF5C KIR2DL4 KIR2DL5A KIR2DS2 KIR2DS4 KIR3DL1 KIR3DL2 KLF12 KLF13 KLF2 KLF3 KLF8 KLHDC1 KLHDC4 KLHDC7B KLHL14 KLHL29 KLHL3 KLHL34 KLHL35 KLRB1 KLRC1 KLRC3 KLRC4 KLRD1 KLRF1 KLRG1 KLRK1 KMO KPNA5 KRABD5 KRT23 KRT26 KRT72 KRT74 KRTAP2-3 KSR1 LAG3 LAMP2 LAT LBH LCK LDLRAD4 LDOC1 LEAP2 LEF1 LEPROTL1 LFNG LGALS2 LGALS9 LGALS9B LGR6 LILRA1 LILRA2 LILRA6 LILRB1 LILRB2 LILRB3 LIM2 LIMA1 LIMD2 LIMK2 LIMS2 LINGO2 LINS1 LIPC LITAF LLGL2 LMO2 LOC112267881 LOC400499 LOC728392 LOC728743 LPA LPAR5 LPAR6 LPIN2 LPP LPXN LRFN1 LRFN3 LRP1 LRRC25 LRRC27 LRRC36 LRRK2 LRRN3 LSMEM1 LST1 LTB LTBP3 LTBR LY86 LY9 LYG1 LYN LYPD2 LYSMD2 LYST MAD1L1 MAK MAL MAML2 MAML3 MAN1B1 MAN1C1 MAN2B2 MAP2K4 MAP3K1 MAP3K12 MAP3K14 MAP3K5 MAP3K7CL MAP4K4 MAPRE2 MARCHF1 MARCO MATK MBD5 MBOAT7 MBP MCF2L MCOLN2 MCPH1 MCTP1 MCTP2 MCUB MEAF6 MECP2 MEGF6 MEGF9 METTL25 MFAP3L MFNG MFSD6L MFSD8 MICAL2 MICU3 MKNK1 MLH3 MLKL MMD MME MMP23B MMP25 MNDA MOB3A MOB3B MORN3 MOSMO MOV10 MPEG1 MPIG6B MPL MPPE1 MPRIP MPZL1 MPZL2 MPZL3 MRAS MRFAP1L1 MRNIP MS4A1 MS4A14 MS4A2 MS4A6A MS4A7 MSANTD2 MSL1 MSN MTMR11 MTRF1 MTSS1 MUC22 MX1 MX2 MXD1 MYBL1 MYBPC3 MYCL MYD88 MYLK MYLK4 MYO15B MYO1E MYO1F MYO3A MYO7B MYOF MYOM1 NAAA NACC2 NAGA NAIP NAMPT NAP1L3 NAPSA NBEAL2 NBPF14 NBPF15 NCALD NCAM1 NCF2 NCK2 NCOA1 NCOA4 NCR1 NCR3 NDE1 NDRG2 NECAB2 NEDD9 NEFH NEFL NEK7 NELL2 NEURL1 NEXN NFAM1 NFATC1 NFATC2 NFATC3 NFE2 NHS NIBAN1 NIBAN3 NIN NINJ2 NKG7 NLRC3 NLRP1 NMI NMNAT1 NMT2 NMUR1 NOD1 NOD2 NOG NOL4L NOSIP NOTCH1 NOTCH2 NOTCH2NLB NOTCH4 NOXA1 NPEPL1 NR3C2 NRG1 NRGN NSG1 NSUN7 NT5E NTN5 NUAK2 NUB1 NUDT7 NUMB OASL OBSCN OCM2 OGFRL1 OLIG1 OPRL1 OR4D11 OR52I2 OR5A1 OSGEPL1 OTX1 OXER1 P2RY10 P2RY12 P2RY13 P2RY14 PABIR3 PACS1 PACSIN2 PADI2 PAFAH2 PAG1 PALLD PARG PARP10 PARP11 PARP12 PARP15 PARP8 PARP9 PARVG PATJ PATL2 PAX5 PBX2 PBX4 PCDH9 PCED1B PCGF5 PCP2 PCSK5 PDE3B PDE4DIP PDE5A PDE6B PDGFA PDK4 PDLIM5 PDZD4 PDZK1IP1 PECAM1 PELI2 PF4 PGGHG PGM2L1 PHC1 PHF11 PHF21A PHF23 PHOSPHO1 PI16 PI3 PID1 PIGX PIK3AP1 PIK3C2B PIK3CD PIK3IP1 PIK3R5 PIK3R6 PILRA PIP4K2A PITPNC1 PITPNM2 PJA1 PKIA PKN2 PLA2G7 PLAAT1 PLAAT4 PLAG1 PLCB2 PLCG1 PLCXD2 PLD2 PLEKHA1 PLEKHB1 PLEKHF1 PLEKHG1 PLEKHG3 PLEKHG4 PLEKHO1 PLGLB1 PLPP6 PLPPR2 PLXDC1 PLXDC2 PLXNA4 PLXNB2 PM20D1 PNMA6E PNPLA4 POPDC2 POU2F2 POU6F1 PPARD PPBP PPCDC PPIL4 PPM1F PPM1K PPP1R13B PPP1R18 PPP1R21 PPP1R3B PPP1R9B PPP2R2B PPP2R2D PPP2R5C PPP4R1 PRAG1 PRDM2 PRDM8 PREX1 PRF1 PRKACB PRKAG2 PRKAR2B PRKCA PRKCB PRKCE PRKCH PRKCQ PRKX PRMT2 PROCR PROK2 PRR5 PRR5L PRRT2 PRUNE1 PTAFR PTCH1 PTCRA PTEN PTGDR PTGDR2 PTGDS PTGIR PTGS1 PTK2 PTPN13 PTPN6 PTPRC PTPRJ PTPRN2 PTPRO PVRIG PXMP4 PXN PYDC1 PYGM PYHIN1 QTMAN R3HDM4 RAB11FIP4 RAB27B RAB29 RAB37 RABGAP1L RAP1GAP2 RAP2B RAPGEF1 RARA RASA3 RASA4 RASGRF2 RASGRP1 RASGRP2 RASGRP4 RASSF1 RASSF2 RASSF3 RBL2 RBM43 RBM47 RBP7 RCBTB2 REELD1 REG4 RELL2 REM2 RER1 RERE RESF1 RETREG1 RFTN1 RFX1 RGS10 RGS18 RGS2 RGS3 RHOBTB1 RIC3 RICTOR RIGI RIMKLB RIN2 RIN3 RIPK1 RIPK3 RIPOR2 RMDN2 RMP64 RNASE6 RNASET2 RNF111 RNF112 RNF13 RNF130 RNF151 RNF175 RNF213 RNF214 RORC RPGRIP1 RPS6KA1 RPS6KA3 RPS6KA5 RRAS2 RSPH3 RSRP1 RTKN2 RTL6 RTN1 RTN4R RTP4 RUBCNL RXRA S100Z S1PR1 S1PR4 S1PR5 SALL2 SAMD3 SAMD4A SAMTOR SAP18 SAP25 SAP30L SARM1 SATB1 SBK1 SCARF1 SCART1 SCGB1C2 SCIMP SCLT1 SCML4 SCO2 SEC14L1 SECTM1 SELL SELP SELPLG SEMA3C SEMA4D SEMA4F SEPTIN1 SEPTIN9 SERINC5 SERP2 SERPINA1 SERPINA2 SERPINB9 SERPINF1 SETD1B SETX SFI1 SFTPD SGPL1 SH2B3 SH2D1A SH2D1B SH2D2A SH2D3C SH3BGRL2 SH3BP2 SH3TC2 SHISA5 SHISAL2A SHTN1 SIDT1 SIDT2 SIGIRR SIGLEC1 SIGLEC10 SIGLEC6 SIGLEC7 SIGLEC9 SIPA1 SIRPA SIRPB1 SIRPB2 SIRPD SIRPG SIRT4 SIT1 SKAP1 SKAP2 SLA2 SLAIN2 SLAMF1 SLAMF6 SLAMF8 SLC11A1 SLC12A6 SLC12A9 SLC15A4 SLC16A5 SLC18B1 SLC1A7 SLC24A4 SLC25A37 SLC27A1 SLC27A3 SLC2A9 SLC35E3 SLC35G5 SLC37A2 SLC3A1 SLC43A2 SLC44A2 SLC45A3 SLC45A4 SLC46A2 SLC46A3 SLC49A3 SLC4A10 SLC4A3 SLC4A5 SLC4A7 SLC6A12 SLC6A16 SLC6A4 SLC6A6 SLC7A6 SLC7A7 SLC8A1 SLC9A7 SLC9A9 SLCO3A1 SLCO4C1 SLFN11 SLFN12 SMAD3 SMAGP SMAP2 SMCHD1 SMIM5 SMKR1 SNAI3 SNAP23 SNN SNPH SNRK SNTB2 SNX10 SNX20 SNX21 SORL1 SOX13 SOX8 SP100 SP110 SP140 SP140L SPATA13 SPATA6 SPDYE5 SPEF2 SPG11 SPG7 SPI1 SPIB SPIN3 SPOCD1 SPOCK2 SPON1 SPON2 SPRY3 SPX SRMS SRPK2 SSBP2 SSH2 ST3GAL4 ST6GALNAC2 ST6GALNAC3 ST8SIA1 ST8SIA4 STAB1 STAMBPL1 STAT2 STAT4 STAT5A STAT5B STEAP4 STIM2 STK10 STK40 STMN3 STMN4 STN1 STON1 STRN STXBP4 STXBP5 SUFU SULF2 SULT1B1 SUN1 SUSD1 SUSD4 SUSD6 SYCP2 SYK SYNPO SYNRG SYT11 SYT17 SYTL2 SYTL3 TANGO6 TAOK3 TAP2 TARP TASOR TBC1D1 TBC1D10A TBC1D10C TBC1D19 TBC1D31 TBC1D4 TBCD TBCK TBL1X TBX19 TBX21 TBXA2R TBXAS1 TC2N TCEA3 TCF7 TCL1A TDP2 TECPR1 TEKTIP1 TENM3 TENT4B TEP1 TET2 TFEC TGFBI TGFBR2 TGFBR3 THEM4 THEMIS THEMIS2 TIAM1 TIAM2 TIGD3 TIGD7 TIGIT TK2 TKTL1 TLE2 TLE4 TLE5 TLR1 TLR10 TLR2 TLR4 TLR6 TLR7 TLR8 TM4SF19 TM6SF1 TMC6 TMC8 TMCC1 TMEM106A TMEM116 TMEM121B TMEM131L TMEM154 TMEM156 TMEM164 TMEM191C TMEM204 TMEM229B TMEM235 TMEM273 TMEM40 TMEM45B TMEM71 TMIE TMIGD2 TMPRSS13 TNFAIP2 TNFRSF10B TNFRSF10C TNFRSF13C TNFRSF14 TNFRSF1A TNFRSF1B TNFRSF25 TNFRSF8 TNFSF10 TNFSF12 TNFSF13B TNFSF4 TNFSF8 TNIK TNK2 TNNC2 TNRC6B TNRC6C TOM1L2 TPK1 TPM2 TPPP3 TRABD2A TRAF1 TRAF3IP3 TRAF5 TRANK1 TRAPPC8 TRAT1 TREM1 TREML1 TREML4 TRERF1 TRIM14 TRIM22 TRIM32 TRIM34 TRIM46 TRIM49 TRIM62 TRIM66 TRIM7 TRIOBP TRMT13 TRPC1 TRPM6 TRPS1 TSEN34 TSHZ2 TSHZ3 TSPAN14 TSPAN16 TSPAN18 TSPAN32 TSPAN9 TTC16 TTC24 TTC33 TTC34 TTC39B TTC39C TTYH2 TUBA8 TUBB1 TULP4 TXK TXNIP TYROBP TYSND1 UBA7 UBAC2 UBAP1L UBASH3A UBE3B UBQLNL UBR2 UCP2 UGT1A6 ULK2 UNC13D UNC5CL UPK3B USP15 USP25 USP32 USP45 USP9X UST UTP25 UTRN UVRAG VAPA VASH1 VCAN VCPIP1 VENTX VIL1 VIPR1 VIT VMP1 VNN2 VPREB3 VPS8 VSIG1 VSIG8 VSIR VWF WASF3 WBP1L WDFY2 WDFY3 WDFY4 WDR45 WDR86 WIPF1 WLS WNT3 WWC3 XAF1 XCL1 XPO6 YIPF4 YPEL1 YPEL3 ZAP70 ZBTB16 ZBTB18 ZBTB25 ZBTB4 ZBTB40 ZBTB41 ZBTB9 ZC3H12D ZC3H13 ZC3H6 ZCCHC14 ZCCHC18 ZCWPW1 ZDHHC8 ZEB2 ZFP2 ZFP3 ZFP30 ZFP36L1 ZFP69 ZFP82 ZFP90 ZFYVE28 ZGLP1 ZIK1 ZKSCAN4 ZMAT1 ZMAT4 ZMIZ2 ZMYM1 ZNF107 ZNF138 ZNF14 ZNF148 ZNF154 ZNF160 ZNF169 ZNF177 ZNF181 ZNF185 ZNF200 ZNF224 ZNF23 ZNF234 ZNF235 ZNF239 ZNF25 ZNF253 ZNF266 ZNF268 ZNF284 ZNF286A ZNF30 ZNF333 ZNF345 ZNF347 ZNF350 ZNF354C ZNF37A ZNF383 ZNF385A ZNF407 ZNF430 ZNF438 ZNF439 ZNF441 ZNF445 ZNF469 ZNF470 ZNF483 ZNF502 ZNF506 ZNF528 ZNF540 ZNF541 ZNF546 ZNF549 ZNF550 ZNF559 ZNF563 ZNF566 ZNF568 ZNF570 ZNF573 ZNF577 ZNF589 ZNF600 ZNF605 ZNF609 ZNF623 ZNF641 ZNF66 ZNF671 ZNF674 ZNF677 ZNF678 ZNF682 ZNF699 ZNF701 ZNF703 ZNF71 ZNF710 ZNF721 ZNF750 ZNF783 ZNF790 ZNF792 ZNF793 ZNF831 ZNF836 ZNF846 ZNF853 ZNF862 ZNF875 ZNF879 ZNF880 ZNF91 ZSCAN18 ZSWIM5 ZSWIM6 ZSWIM7 ZXDA ZZEF1
